Paper: PMC7294677
Source: Rummagene, which extracts columns of genes from supplementary tables. Genes are given as human symbols even where the study used another organism, and not in the table's order.

Column: 12935_2020_Article_1309.nxml--Unnamed_0
Caption: the unconnected genes from the network using the String tool (Fig. 4b), we chose **5**  Pearson correlation coefficient for HNRNPA2B1, YTHDF1, and hub genes. Co-gene, genes included in the correlation analysisCo-GeneHNRNPA2B1AURKBBIRC5CCNA2CCNB1CD86CDC45CDC6CDK1CDK2CDT1CHEK1CXCL10CXCL8CXCR4EZH2FOXM1ICAM1IFNGIL10IL17AIL1BIL6ORC1PCNAPLK1PTTG1RRM2STAT1TLR7TOP2ATTK
Genes (10): ALKBH5, ELF3, FTO, HNRNPA2B1, HNRNPC, METTL14, METTL3, WTAP, YTHDF1, YTHDF2

Column: 12935_2020_Article_1309.nxml--Gene_name
Genes (31): AURKB, BIRC5, CCNA2, CCNB1, CD86, CDC45, CDC6, CDK1, CDK2, CDT1, CHEK1, CXCL10, CXCL8, CXCR4, EZH2, FOXM1, ICAM1, IFNG, IL10, IL17A, IL1B, IL6, ORC1, PCNA, PLK1, PTTG1, RRM2, STAT1, TLR7, TOP2A, TTK

Column: 12935_2020_Article_1309.nxml--HNRNPA2B1
Genes (32): AURKB, BIRC5, CCNA2, CCNB1, CD86, CDC45, CDC6, CDK1, CDK2, CDT1, CHEK1, CXCL10, CXCL8, CXCR4, EZH2, FOXM1, ICAM1, IFNG, IL10, IL17A, IL1B, IL6, ORC1, PCNA, PLK1, PTTG1, RRM2, STAT1, TLR7, TOP2A, TTK, YTHDF1

Column: 12935_2020_Article_1309.nxml--Unnamed_3
Genes (32): AURKB, BIRC5, CCNA2, CCNB1, CD86, CDC45, CDC6, CDK1, CDK2, CDT1, CHEK1, CXCL10, CXCL8, CXCR4, EZH2, FOXM1, HNRNPA2B1, ICAM1, IFNG, IL10, IL17A, IL1B, IL6, ORC1, PCNA, PLK1, PTTG1, RRM2, STAT1, TLR7, TOP2A, TTK

Column: 12935_2020_1309_MOESM1_ESM.docx-2-Gene1
Caption: al. 2006 that had mRNA or DNA expression documents were selected. There were total 6**1**  Additional file 1: Table S1. Characteristics of patients with melanoma on Oncomine. No., number; y, year; n/a, not provided; * one was not provided; T, tumor. Table S2. Patient information for Manfred et al. 2018. No., number; NMM, nodular malignant melanoma; SSM, superficial spreading melanoma. Table S3. Interactions between the 10 target genes and their parameters. Q-value, adjusted P-value
Genes (5): ALKBH5, FTO, HNRNPA2B1, METTL14, METTL3

Column: 12935_2020_1309_MOESM1_ESM.docx-2-Gene2
Genes (6): ALKBH5, ELF3, FTO, HNRNPA2B1, WTAP, YTHDF1
